Paper: PMC6761961
Source: Rummagene, which extracts columns of genes from supplementary tables. Genes are given as human symbols even where the study used another organism, and not in the table's order.

Column: evz196_supplementary_data.xlsx-Supplementary_Table_2-Unnamed_26
Caption: present. Scaffolds corresponding to the pleurodont X chromosome in B. vittatus are described in **supplementary table 1**  Click here for additional data file
Genes (65): ABCA2 ANAPC2 ARPC5L ASTN2 BRD3 BRINP1 C5 CACNA1B CAMSAP1 CDC26 CDK9 CLIC3 CNTRL CRAT CRB2 DIPK1B DNM1 DOLPP1 EHMT1 FAM78A GFI1B GLE1 GOLGA1 GOLGA2 HSPA5 INPP5E MAN1B1 MED27 MIGA2 MYMK NDOR1 NELFB NIBAN2 NR5A1 ODF2 OLFM1 PAPPA PMPCA PPP1R26 PRPF4 PTGS1 PTPA RAB14 RABEPK RALGPS1 RAPGEF1 RGS3 RPL12 RPL35 SARDH SH2D3C SLC31A1 SPOUT1 STRBP TBC1D13 TLR4 TRIM32 TRUB2 TUBB4B UAP1L1 VAV2 WDR5 ZBTB34 ZBTB43 ZNF618

Column: evz196_supplementary_data.xlsx-Supplementary_Table_2-Unnamed_71
Caption: present. Scaffolds corresponding to the pleurodont X chromosome in B. vittatus are described in **supplementary table 1**  Click here for additional data file
Genes (10): AK1 CACNA1B CAMSAP1 CCDC183 EHMT1 GOLGA2 HSPA5 MEGF9 RAB14 ZBTB34
